Gene lists read by software from the paper's tables and supplementary files (Rummagene). Names were converted to human gene symbols, whatever the organism studied; row order is not kept.

Genes (707): GSTA4, ST6GALNAC1, SULF1, LIME1, GNE, ETNK2, NECTIN1, OTX2, ALDOB, ALOX15B, CA12, PAX6, STATH, ZNF703, DLK2, IFI27L2, PRSS3, ZNF655, ABCC4, MEIS2, MUC2, LIMA1, DUOX2, SLC26A2, CDKN2B, MCF2L, TRH, FOXN3, CRYM, IGF1, CLEC2B, ENTPD3, GPT2, INSIG1, SYNJ2BP, MGST2, SLC6A20, PGAP4, LYNX1, VSIG2, MUC5B, SCGB2A1, DHX35, BCL2L15, FABP5, BDKRB1, SLC2A4, EPB41L1, APLP2, AHRR, MAGEH1, BICDL1, TGFB3, CHL1, SMPDL3A, TSPAN8, DNAJC12, TIMP2, ALDH3A1, TMPRSS4, ARL11, HP1BP3, NOX1, WNT4, MAOA, GALNT14, KCNE3, WFDC1, PPFIBP1, GPR37, PCDH20, LYPD2, TXNIP, LY96, PAX3, SLC25A37, PDXDC1, AGR2, PLA2R1, CXADR, ATP6V1B1, CALHM6, RAPGEFL1, IDI1, ASCC2, KRT13, CKAP4, RNASEL, AKR1B10, PDCD4, FURIN, ADARB2, DMRTA2, TMEM63C, MBNL3, S100A4, ITPR3, TBC1D2, PLA2G2A, TLCD4, PRSS23, TMPRSS13, SCIN, GCNT3, SLC2A8, PCSK6, PIK3IP1, TLR4, CTSB, GPRC5C, RHOH, ADTRP, CRLF1, SCARB1, PARVA, LRP10, SIX2, GPI, CYP2A13, STARD10, TMEM64, MAGED2, ADAMTSL5, EPN3, NCDN, BACE2, SERPINF1, SLC16A7, GRAMD1B, GALNT7, CBR1, CP, GPX2, PLA2G4A, ATP2B4, F2R, HERC1, GLUL, SPRR1B, TLE1, SYTL4, PPARG, ELOVL5, SLC16A3, CD36, MBOAT2, C1QL2, NKX3-1, GLB1, HSPB1, TMEM204, DGKD, AXIN2, TP63, SLC9A1, PRKAA2, SACK1D, OTX1, LOXL4, GNPTAB, SLC44A3, KIF21B, CIB2, DAPK2, ZDHHC20, GGACT, SLC2A13, PTPRJ, CORO2A, WNT10A, TCN2, DISP1, SYNGR1, AQP5, GNPNAT1, KL, ARHGAP26, RFTN1, NTS, FOXA3, SLC25A35, SDK1, LPCAT4, NOTCH2, BAMBI, FAM174B, TMEM178B, UGT2A1, ANTKMT, RERG, FRAT2, DBP, SRC, TMEM184B, NCMAP, FCHSD2, ANPEP, POR, TFPI2, A4GALT, ARL4D, KLHDC7A, GALNT2, CCPG1, CYP2B6, KRT40, AMDHD1, ISL1, ERO1A, MAN1C1, LGI1, TPRG1, TPD52, FAM177B, BCKDHA, VMO1, HOMER3, IBTK, CPPED1, ADRA2C, SLC67A2, SRARP, KEL, COMT, LIX1L, IRAK4, BMP3, MRTFB, WDR25, GNAI1, PDPN, CSTA, STON2, ELN, RAET1G, CRTAP, CYP2J2, TMEM176A, ADAM28, CHAD, ALDH1L1, ZZZ3, S1PR5, GALNT12, SLC22A5, ID2, FOXN4, AKR1A1, ACSL5, CGNL1, ARHGAP10, ST3GAL5, NHERF2, OSBPL9, POF1B, MLPH, DOK1, NDRG3, MGAT3, SULT2B1, CRYL1, TMEM229B, NPW, SOX15, CYBA, SCARA3, CLDN10, PIGR, NUAK1, SEL1L3, C9orf40, ANK1, RNF39, DMRT3, CEACAM7, HOMER2, PCYOX1, EGFL6, FAIM2, PPP1R3C, SLC39A11, DHRS9, ASRGL1, CD300LF, PODXL, RNF152, LYPD6B, ABLIM1, FERMT2, STS, CTSF, SERPINB11, ZNF189, ADRA1D, CTNNBIP1, TBX6, ERICH5, FZD5, SLC2A10, KCNK5, PTGFR, ADH1C, CYSLTR1, CAPN13, SIN3A, ITPRIP, SPRY1, EFCAB14, PDZD2, TSPAN13, TSPAN15, CD79A, ABHD14B, CREB3L1, SLC33A2, EPHB2, HK2, MYOT, TMED3, GGT7, TMEM164, PYCR1, EHD3, PLA2G10, GAS1, PRKCA, PGM1, PCP4, EFHD2, FUT3, PTPRU, MSLN, MYORG, CASTOR1, TNFRSF18, NDFIP1, CIT, TST, SLC48A1, RAP1A, SLC12A2, IL1RAP, FER1L6, SP8, LY6D, TBC1D30, BPIFA2, SHISA2, NDRG1, AJAP1, MED8, S100P, CHD3, BMP7, PPM1H, ALPL, ICAM4, TRIM7, LGALSL, GNG11, IGFBP3, CD3D, SMPD1, CYP1B1, MESP1, SLC15A2, HEY1, MSMB, S100A7, DNAJC1, ZFYVE9, RDX, CALML5, TMEM213, TFF3, HM13, ARFGEF3, COL23A1, CAB39L, SNAI2, SLCO4C1, CDC42BPA, HSPB8, FUT6, PTGR3, SLC31A1, MRAP2, HAL, TMPRSS11D, BPIFB4, S100A9, SELL, FUT2, FAM3D, NR2F6, EIF2AK3, DRAM1, NIBAN1, ZKSCAN7, DEF6, SMARCA1, TFF1, SEMA3F, HMGCS2, FZD4, STC1, BPIFB1, HCLS1, AQP3, FA2H, SLURP1, SERPINA1, XPO6, SYT17, ANGPTL2, RAB37, KLF4, PAX7, ATP13A2, CPA4, CLMB, PALM, LSP1, PLEKHH1, ECE1, TMEM116, SEMA4A, BMP2, P2RX4, MCC, SCNN1B, PAM, TMC6, SPINT1, SLC8B1, LMO4, OLFML2A, SACK1A, PLEK2, NFRKB, TMEM158, LIPH, TMEM181, MAN2A1, TTLL12, FERMT1, CHST12, IGSF5, PAPSS2, PRXL2A, TGFBI, MT1X, PLXDC1, FMO3, HLF, GPR137B, FAM3B, GOLM1, PLA2G4F, LRRN1, CEMIP2, PPFIBP2, PLOD1, ADRA2A, TMEM176B, KCNG1, FBXO17, BCL11B, TOR4A, LOX, CYP2A6, RAC2, PTAFR, COMP, S100A14, SGSM1, FOXE1, PRCP, NAV1, ADAM10, FAR2, FREM2, MAGI3, LYZ, FEZF1, ID3, N4BP3, MMP10, KCNJ15, AOC1, LRG1, ELOVL1, SLC7A1, CYP26B1, FGFR3, SERPINB3, PLEKHG1, SNCA, ID4, JAG2, SMAGP, ACP2, NAGLU, NSF, AMTN, SCNN1A, RNASET2, SEMA4D, SLC25A23, STRA6, CANT1, CXCL6, VGLL1, DAPK1, GSTA1, FAM222A, IL10RB, GJB2, PLLP, HR, CYP26A1, CERK, GM2A, BPIFB2, TMEM37, CHCHD7, CDC42EP3, NHERF1, SERPINB13, BLVRB, SLC27A5, LDLRAP1, ITM2C, NEU4, EYA2, PADI3, SYNGR2, MDFIC, ESR1, NIPAL2, ELF5, VILL, FGD3, WFDC2, BCAS1, ZNF652, FAM107A, SH3BP1, BMP8A, OCA2, FKBP1B, SYT7, HPDL, STIM2, CARD19, PIK3R3, HEXB, MKNK2, FAM171A1, CNN3, SLC6A6, PDE8B, PLBD1, TMEM238L, MAPK13, VANGL2, RIMS1, IL1R1, GATA6, CA8, BDKRB2, NOL6, F3, SEMA6D, SMIM31, COPZ2, TSPAN9, CNR1, GNAL, LRRC17, SUCLG2, CEACAM5, GPR37L1, TP53I3, TWF1, SERPINB2, SERPINB10, SPRR3, KAZALD1, CDIN1, ATAD2B, SPTBN2, SUSD3, PSCA, RPRM, HSD17B2, GK5, SLC35D2, SMAD6, SEMA5A, TGM1, TMEM63A, MUC5AC, SLC13A2, GALNT10, TMEM92, BCAM, CXCL1, SULF2, CAPN5, PDE9A, PADI1, ERN2, CD55, HSD17B3, RBP1, FBP1, IL1RN, EPAS1, G6PD, PROSER2, SORD, C3, ADIRF, UPK1B, NCOA4, CYP2F1, GALE, MYEOV, CCRL2, C2CD2, EDARADD, SORL1, RAB15, CAMK1D, HEPACAM2, DPP4, IL2RG, TFCP2L1, SNX12, NTN1, KDELR3, ANKRD50, SIX3, PDLIM1, GLTP, TPD52L1, WNT7B, PAG1, IP6K3, CXXC5, CTSL, TMEM117, TCEA3, P2RY1, NT5DC2, METRNL, SFXN2, C9orf152, CHP2, VWA2, CHP1, KIAA0513, MPV17L, B4GALT5, FOXG1, MOB3B, ARRB2, COX7A1, NEURL3, PYGL, RCBTB1, CDCA7L, SLC27A2, SLC51A, CCDC85C, NR2E1, SPDEF, PRDX1, CPM, PRR5L, PLAG1, ACACB, P2RY2, CDC42EP5, SLC39A8, TUSC1, RAP1GAP, IER3, TSPO, MPST, TMEM160, LPP, GPNMB, LOXL1, DAPL1, HEBP2, ASPHD2, KCNJ12, ATP7B, GABRP, KCNQ1, LIMD2, HYAL1, CPD, PABPC4, C2orf72
Column: 41598_2023_45201_MOESM5_ESM.xlsx-DEG_nasal-Gene
Caption: observed CC10+ secretory club (-like) cells in both nasal and bronchial cell cultures (Fig. **S1**)  Supplementary Table S1

Genes (835): PPIL6, SLC6A16, FAM81B, CFAP96, ODF2, HS3ST6, CLDN8, DENND6B, CHRNB1, CCNP, MNS1, BCL2L1, UBXN10, DYDC2, PLAAT4, SPAG17, TM9SF1, C10orf95, DZANK1, LOC728392, ITGB8, SLC16A5, HSPA12A, CAVIN3, LDLRAD1, CD4, HOXA1, COL21A1, CIMAP1B, AFDN, CIBAR1, SCAMP4, TUBB4B, STAT4, APIP, HMGB3, CABCOCO1, AK9, LRGUK, C16orf54, MORN2, TUBA1A, IFT70A, GBP2, IFT122, MANSC1, KIAA2012, IL33R, ENO4, BAIAP2L1, SPATS1, USP18, SAXO4, KCNH3, DNAJA4, ANKRD65, DRC1, ODAD3, DENND1C, MCAT, STMND1, SPEF2, FGF14, TM4SF1, WHRN, TEAD2, FHAD1, WDR73, GRAMD2B, CFAP70, PLAAT2, HGD, C10orf67, FBXW9, C6orf52, CEP41, CAP2, SERPING1, MIPEP, DNAH3, HTRA1, BEST4, CLDN11, DPF1, CCDC146, BBOF1, THBS1, TTLL5, TMEM52, SPATA17, DRC11, LMO3, STX11, VRK3, DZIP1L, ENKD1, IRAG2, CSPP1, MUC12, CENPM, C5AR1, SGPP1, EFCAB12, CHST11, SAA2, CATSPERD, DNAI3, INPP5E, ORAI2, ZNF3, CFAP43, ICAM5, DRC3, MEIG1, DYNLT2B, UBALD2, DNAI7, CRIP2, ELOVL7, DNAAF5, SLC23A1, DYNC2I1, EFCAB10, KCTD12, MARCHF10, ZBBX, CFAP107, LRRC46, FARP1, IDNK, CHST15, CFAP73, CFAP276, TSTD1, TTC16, SPATA18, ARMH1, CALM2, FST, NEK11, RGCC, NRBP2, WDR49, CCNA1, TWIST1, TMEM139, DNAJB13, ARHGAP39, DNAI1, APOBEC3F, FBN2, RGL1, C2CD2L, CCL15, IL22RA1, LPIN1, ODF2L, TTC21A, CARS1, DIRAS3, GBP1, MAOB, CXCL2, TP73, IFT22, CLDN3, ACYP1, CDKL2, DCDC2B, KNDC1, CAPSL, NR2F1, DPCD, SPEF1, PCDH19, STOX1, SERPINA6, CEP128, GCLC, DNAAF11, PRR29, GADD45A, CBY1, SLC16A1, C2orf81, AKAP14, DRC8, VWA3A, LARP6, MAK, BARX2, CC2D2A, DNAAF2, DNAAF4, PKIG, LRMDA, MT-ND1, ERICH3, BNC1, RHPN1, CFLAR, TUBB3, CEP126, ANXA10, SAXO2, TBC1D8, KAZN, NUPR1, TREM1, PSENEN, MT1F, FOLR1, CCDC89, DUSP14, IRX5, KLHDC9, HAUS5, NEIL1, SFTPA2, DUSP19, ANAPC4, CRIP1, HBB, GRIN3B, MYLK, PIP, CFAP119, CFAP210, STOM, MS4A8, DUSP18, DMWD, LAMP3, EPB41L4A, ADGRF5, NHLRC4, DNAH12, IFT74, RSPH9, AK8, RHEBL1, EMP2, DSTN, LIMCH1, TSPOAP1, HACD4, DYNLT1, TPPP3, MAPK15, SLC22A16, IFT81, RSPH4A, IFTAP, PPOX, CFAP144, MYCBPAP, C2CD3, CFAP74, ANKMY1, DOC2A, GNB4, CST6, POLR1C, SLC43A3, CFAP54, GIPC2, DNAAF6, EFHB, DNAAF19, DYNC2I2, CERS4, DMTN, PLAC8, DAB2, CFAP300, MAP3K20, STK17A, HMOX1, CELSR1, CHRNA3, SERPINB1, IL5RA, CDK20, IFT27, BBOX1, IGFBP7, CFAP20, KDM1B, ATP12A, TPM2, SPACA9, IRX2, METTL27, CLXN, PABPC1L, ZMYND10, PLA2G6, CABYR, DNAH7, PLK2, TUSC3, KCNE1, MAP6, DLEC1, EFNB3, RRM2B, MORN3, RIIAD1, LRRC36, SGCE, C11orf91, SLC4A8, NMNAT2, RAB36, CCDC34, WDR19, CFAP90, ST6GALNAC2, TLCD2, FAM149A, DAW1, SLC22A4, INSR, RRAD, RNF32, DYNLT5, GNA14, PKIB, STMN1, TNNI3, RND2, GSTO2, CFAP77, PRR7, ELK3, CFAP47, DPEP2, ROPN1L, MSRB1, PPP1R16A, CCDC39, CCDC40, GBP6, CEP164, TGM3, CALML4, TSPAN11, ANKRD54, BICC1, CFAP126, GUCY1A1, MZF1, CCDC78, MT-ATP8, PLIN5, KCNB1, CRY1, CFAP57, FTO, PCSK1N, RBM38, CFAP95, MT-ND2, CFAP299, OSBPL6, RBKS, SMIM5, LRTOMT, CFAP157, IK, DRC9, POFUT2, COL5A2, ENTPD2, EFHC1, SPAG6, IRX3, KIF26B, RUVBL2, HS6ST2, GDA, EDN1, SNTN, RIBC1, CYB5D1, CCDC17, AK1, CFAP58, C11orf97, KIF6, PRICKLE1, TSPAN19, LRRC73, LRRC4, MATCAP2, CETN2, FBXO31, IPO4, RPGR, HOATZ, ABHD6, SPA17, MLF1, ANKRD13D, TOGARAM1, CRYAB, CCDC125, ITGAL, BCL2A1, PEG10, TEKT4, MUC16, NAT14, DRC7, B9D1, TTLL9, LHX6, CFAP263, ABCC2, CLBA1, CLMN, ITGB2, SFXN3, CD164L2, TNFRSF19, DNAL4, IFT46, NEDD9, CCDC170, RPGRIP1L, DLGAP1, PFKFB3, FAM181A, ZC2HC1A, WRAP53, SPPL2B, TSNAXIP1, MIA, RIBC2, RUNX1, PCSK5, ARMH2, CFAP100, F5, GOLGA8B, PHEX, PZP, DTX3, LAG3, SSBP4, STX2, SLC1A1, HOPX, MTMR11, CFAP53, CES4A, USP10, CYGB, ANKUB1, TULP3, TOGARAM2, IQCE, C12orf75, TSPYL4, VSTM2L, KIF24, DKK3, ITGB3BP, MOK, PIERCE2, SCG5, FLACC1, ZC2HC1B, ARMC3, C1orf87, ATAD3C, CXCL14, HSPBP1, IFT43, ODAD1, BBS9, CFAP65, C21orf58, CFAP44, CDHR4, ACY3, DRC10, AREG, FAM47E, IQCH, TCF7, CIMIP6, SMPD2, TMEM231, FOXA2, C11orf16, PASK, LMNA, B3GNT5, SLC4A11, PLSCR4, PPP1R42, C20orf96, WDR93, SELENOW, SMYD2, SFTPB, DTNA, DNAL1, NKX2-1, TK1, EHF, SMKR1, CD109, CNTN3, CYP1A1, MORN1, LIF, TRIM31, CFAP46, PGBDF, COX6B2, DRC4, FAM229B, DDO, NXPE3, FMO5, CFAP91, MAGI2, IFT57, PAX9, MORN5, ZNF664, WDR90, SPSB1, MED25, STIMATE, RADX, MT1E, DPY30, ZBTB10, NPHP1, CFAP52, BAIAP3, RASD1, SURF2, GPM6B, ARL6, ERP27, C22orf23, CTXN1, CYP2C18, KCNAB2, TTLL10, SFI1, MMP7, TRIM55, CIMIP2B, SLFN13, HNF1B, PHLDA1, GLB1L, ZMYND12, TMEM107, SRD5A2, RALGPS2, MAP1B, NR4A3, PCOLCE, PADI2, ARL13B, CIMIP1, MAP1A, ADGRE2, LRRC27, GAS2L2, PPP6R1, BAIAP2, HCAR1, CNOT10, BBS1, NUDC, RSPH1, C6, SSUH2, TYMP, ERLN, DZIP1, ELL3, GRINA, CFAP45, BRD3OS, CHD1L, REEP6, GPX4, MUC13, COL8A1, POU2AF3, KLHL21, C1QTNF4, GPR162, CCDC24, TAGLN, PLTP, OSCP1, SERPINI2, CCDC157, KANSL1L, MEX3A, LCA5L, DMKN, MRLN, ABITRAM, CD38, DNALI1, SPTSSB, FBXO15, C6orf118, ARMC2, TCTN1, FAM167A, TSPAN7, CYP4X1, EPS8, SOCS1, RORB, RFX2, FHOD3, IQUB, VCF2, INTU, EVA1C, KRT14, FAM216B, CFAP36, PLPPR3, DYNLRB2, BCAR3, SAA1, PIH1D2, CHI3L1, MAP1LC3A, BEND5, TUBA4B, IDS, DNAAF3, LRRC10B, AGR3, ZNF503, GAS6, CDHR3, FLT4, FOXJ1, ENKUR, FANK1, SLC34A2, SKAP2, UFC1, ODAD2, UBXN11, SFRP2, KIZ, DNAAF1, CFAP298, BBS12, ODAD4, FGFR1, LIAT1, PLAU, LRIG1, ELMOD1, MYLK3, OXTR, PLAAT3, FAM161A, PRMT8, EFHD1, CRISPLD1, XPNPEP3, LEKR1, ATP10A, CFAP221, MAP7D2, CIBAR2, FTH1, TRIP13, ZNF232, TTLL1, HYDIN, NME5, CAPS, FOXD1, MDH1B, VIPR1, DIO1, PCYT1B, CFAP251, TMEM138, THEMIS2, TUB, GSTA3, SPAG8, ADGRE5, ECT2L, IFT38, NICOL1, PRUNE2, CCDC191, TRIM47, OSR2, DCAKD, SPATA33, HSPH1, NLRP2, RFX3, HSD11B1L, LPCAT2, SPATA4, ATXN1, SMPX, GIPR, CCDC66, TMEM17, LXN, DEGS1, CIMIP2C, IFT56, MSRB3, LZTFL1, STK33, MAPRE3, LKAAEAR1, PRSS21, CD99L2, LRRIQ1, ANKRD45, CFAP206, CFAP184, RIPOR2, FYB2, PRICKLE2, RHOU, TMEM67, IRX1, ESPN, LRRC71, JHY, GASK1B, ERICH2, HOXA5, INPP4B, GON7, IFT88, PIK3CD, PPP1R14C, LRRC23, VEGFC, TEKT1, DNAI2, LRRC49, LRRC34, ULK4, CDH5, APOBEC3H, CYB5A, LRRC74B, MAJIN, PITPNM1, PACRG, SLC22A17, ATG9B, AK7, TMEM232, MTSS2, ACAA2, LEF1, POU2AF2, AGBL2, GPR135, LY6G6C, WNT16, CFAP141, AR, WDR38, CYP4Z1, ARHGAP33, ALOX5, TIPE1, MAP9, PIERCE1, DRC12, ABHD2, RUVBL1, WDR54, DRC2, HAGHL, MYB, KATNAL1, KIF9, BASP1, CFAP61, C1orf141, TBX3, DYNLT4, SPAG16, TAGLN3, HOXA3, STK36, MGP, TP53AIP1, PMM1, KIF19, TMT1B, SPMIP6, PDK4, ICAM1, FAIM, RGS22, PPP1R14A, CAPN6, BBS5, IRF9, RSPH14, DNAI4, RNF128, FAM227A, CYP39A1, GET1, GK, REEP1, PTN, CNIH2, DIAPH2, DZIP3, CIMAP3
Column: 41598_2023_45201_MOESM5_ESM.xlsx-DEG_bronchial-Gene
Caption: observed CC10+ secretory club (-like) cells in both nasal and bronchial cell cultures (Fig. **S1**)  Supplementary Table S1

Genes (5): RPL13A, SPDEF, ATP5F1B, MUC5AC, FOXJ1
Column: 41598_2023_45201_MOESM11_ESM.xlsx-Sheet1-Gene
Caption: the manufacturer’s protocol. qPCR was conducted using mixtures of specific primer pairs (Supplementary Table **S7**)  Supplementary Table S7

Paper: PMC10616285 (part 2 of 2)
